Paper: PMC12056481
Gene lists read by software from the paper's tables and supplementary files (Rummagene). Names were converted to human gene symbols, whatever the organism studied; row order is not kept.

Column: ol-29-06-15053.nxml-Table_I-DUB
Genes (12): USP22, USP1, OTUD3, UCHL1, USP13, UCHL3, USP4, CYLD, USP7, USP28, USP9X, USP14

Column: ol-29-06-15053.nxml-Table_I-Substrate_in_HNSCC
Genes (10): YAP1, PTEN, FBXW7, EZH2, AKT1, MDM2, CD274, VHL, IKBKG, HSF1
